Paper: PMC10976346
Gene lists read by software from the paper's tables and supplementary files (Rummagene). Names were converted to human gene symbols, whatever the organism studied; row order is not kept.

Column: v319.xml-Table_1-Unnamed_0
Genes (12): PUS3, PUS7, TRUB1, RPUSD3, PUS7L, TRUB2, DKC1, TRMT2B, RPUSD2, RPUSD4, PUSL1, PUS10

Column: v319.xml-Table_2-Pseudouridine-sensitive_protein-RNA_interactions
Genes (5): U2AF2, RIGI, MARS2, PUM2, MBNL1
